Paper: PMC9886283 (part 170 of 238)
Gene lists read by software from the paper's tables and supplementary files (Rummagene). Names were converted to human gene symbols, whatever the organism studied; row order is not kept.

Column: Table1.XLSX-target_module_dn_symbol-Unnamed_127
Caption: Click here for additional data file
Genes (2449): A4GALT AAR2 AARS1 AASDHPPT AATF ABCB4 ABCC3 ABCE1 ABHD10 ABHD17B ABR ACAD10 ACAD8 ACADS ACAN ACD ACOT9 ACOX3 ACP6 ACSBG1 ACSM3 ACTN4 ACTR1A ACTR1B ACYP2 ADAM9 ADAMTS6 ADAMTS8 ADAMTSL2 ADAMTSL4 ADAR ADCY7 ADD2 ADGRA2 ADGRG2 ADGRL1 ADIPOR1 ADK ADM ADM2 ADO AFG2B AGFG2 AGO4 AGPAT2 AGPAT4 AGPAT5 AGTPBP1 AHCYL1 AHDC1 AHI1 AIMP2 AIRIM AK1 AK2 AK4 AKAP11 AKAP17A AKAP5 AKAP7 AKIRIN1 AKR1B1 AKR1C1 AKR1C2 AKR7A2 AKT1 ALAS1 ALCAM ALDH1A1 ALDH3B1 ALDH7A1 ALDH9A1 ALDOA ALKBH4 AMD1 AMOT AMPD1 AMPD2 AMPD3 AMT AMZ2 ANAPC1 ANAPC13 ANAPC15 ANAPC5 ANGPT1 ANGPTL4 ANKRD27 ANKZF1 ANXA5 ANXA6 ANXA7 AP2B1 AP3B2 AP3S1 AP5Z1 APAF1 APEX1 APH1B APLNR APLP1 APMAP APOBEC3G APOL3 APOL6 APOM APPBP2 APTX AQR ARF4 ARF5 ARFGAP2 ARFIP2 ARHGAP1 ARHGAP11A ARHGAP32 ARHGAP33 ARHGAP35 ARHGAP44 ARHGEF1 ARHGEF2 ARID1A ARL1 ARL2 ARL6IP4 ARL6IP5 ARMC9 ARMCX5 ARNT2 ARPC3 ARPC4 ARPC5 ARSA ARSB ARSF ARSJ ASAH1 ASAP2 ASB1 ASB13 ASB8 ASB9 ASCC3 ASF1B ASH2L ASNS ASPM ASPN ASS1 ASTN1 ASXL2 ATAD2 ATAD5 ATF1 ATF6 ATG13 ATG3 ATG4A ATG4B ATG9A ATMIN ATOSB ATP13A2 ATP1B1 ATP1B3 ATP2A3 ATP2C2 ATP5F1A ATP5IF1 ATP5MC1 ATP5MC2 ATP5PB ATP5PF ATP6V0E1 ATP6V1B2 ATP6V1D ATP6V1F ATP6V1G1 ATP7B ATP8B4 ATP9A ATR ATXN10 ATXN7 AURKA AURKAIP1 AURKB AVPR1A B2M B3GALT2 B3GNT3 B4GALT3 B4GALT4 B4GALT7 B4GAT1 BABAM1 BACH2 BAG3 BANF1 BARD1 BATF BATF3 BAZ1A BBLN BBOF1 BBOX1 BCAN BCAS2 BCAS3 BCCIP BCHE BCKDK BCL2L11 BCL9 BCLAF1 BCS1L BDH1 BEAN1 BECN1 BEND5 BEST1 BIN1 BIRC5 BLMH BMI1 BMP5 BNIP3 BNIP3L BOP1 BORA BRAP BRCA1 BRD3 BRD8 BRINP2 BRMS1 BRPF1 BTBD1 BTBD2 BTF3 BTG2 BTN2A1 BTRC BUB1 BUB1B BZW2 C10orf88 C10orf95 C11orf24 C17orf75 C1QBP C1QTNF1 C1RL C1orf159 C1orf174 C2CD5 C2orf68 C4BPA C4BPB C5orf15 C6 CA11 CA12 CA4 CA5B CAB39 CACNA1C CACNA1I CACNA2D2 CACNB3 CACNG4 CALCOCO1 CALCRL CALML3 CALU CAMK2A CAMKK2 CAMSAP2 CANT1 CAP1 CAP2 CAPN11 CAPN2 CAPN5 CAPNS1 CARM1 CASC3 CASD1 CASKIN2 CASP10 CASP4 CASQ1 CAST CAT CAV1 CBFA2T3 CBFB CBL CBX5 CBX8 CBY1 CCDC102B CCDC121 CCDC177 CCDC186 CCDC28B CCDC59 CCDC85B CCDC91 CCL19 CCL20 CCNA2 CCNB1 CCNB2 CCNC CCNE1 CCR1 CCRL2 CCS CCT3 CCT5 CCT6B CCT7 CD151 CD163 CD180 CD1D CD200 CD247 CD28 CD33 CD34 CD44 CD59 CD74 CD79A CD81 CD82 CD86 CDADC1 CDC123 CDC14A CDC20 CDC23 CDC25A CDC25B CDC25C CDC37 CDC42 CDC42EP3 CDC50A CDC73 CDCA3 CDCA4 CDCA8 CDH2 CDIP1 CDK1 CDK18 CDK19 CDK4 CDK7 CDKN1A CDKN1B CDKN1C CDKN2AIP CDKN2C CDKN2D CDKN3 CDR2L CDT1 CDV3 CEBPB CELF1 CEND1 CENPB CENPI CENPN CEP15 CEP170 CEP192 CEP57 CEP83 CERT1 CETN2 CFAP20 CFAP410 CFAP46 CFAP69 CFAP74 CFD CHAF1B CHD5 CHEK2 CHERP CHIC2 CHMP4A CHMP5 CHORDC1 CHPT1 CHST8 CHSY1 CHUK CIAPIN1 CKAP2 CKAP4 CKMT2 CKS1B CLDN5 CLDN8 CLDND1 CLEC16A CLEC2B CLIC4 CLINT1 CLIP1 CLIP4 CLK2 CLMN CLOCK CLPP CLSTN1 CLTA CLTB CMA1 CMC2 CMTM6 CNDP2 CNGA1 CNIH1 CNIH4 CNKSR2 CNN2 CNNM3 CNNM4 CNOT1 CNP CNPY3 CNR2 CNTN2 COA1 COA3 COASY COCH COG4 COIL COL15A1 COL1A2 COL4A2 COL5A2 COL6A1 COLEC11 COLEC12 COMMD3 COMMD8 COPE COPS4 COPS6 COPS8 COPZ1 COQ2 CORO1A COTL1 COX11 COX17 COX4I1 COX5A COX5B COX6A1 COX6B1 COX8A COXFA4 CPEB3 CPQ CPTP CRABP1 CRB1 CRBN CREB3 CREB5 CRELD2 CREM CRISP2 CRK CRTAP CRY2 CRYAB CRYBG3 CRYL1 CSDE1 CSE1L CSF1R CSF2 CSNK1G2 CSPG4 CST6 CTAGE9 CTDNEP1 CTDSP2 CTLA4 CTNNBL1 CTNND1 CTNS CTPS2 CTR9 CTSA CTSE CTSS CUEDC1 CUEDC2 CUL2 CUL4A CUL4B CWH43 CXCL12 CXCL5 CXCR6 CXXC4 CYB561D2 CYB5A CYB5R1 CYCS CYP19A1 CYP4B1 CYP51A1 CYTH2 DAAM1 DAG1 DAGLA DAZAP1 DBF4 DBF4B DBT DCLRE1A DCTN1 DCTN3 DCTN5 DCTPP1 DCXR DDB1 DDB2 DDI2 DDIT3 DDX10 DDX23 DDX46 DDX50 DDX52 DDX54 DEDD DEFB1 DEK DENND1B DENND5A DEPDC5 DEPP1 DERA DESI2 DFFA DGKA DGKQ DHCR7 DHODH DHRS3 DHX15 DHX34 DHX58 DIAPH2 DIP2A DIPK1A DIPK2B DKK3 DLAT DLGAP1 DLK1 DLX5 DMAC2 DMD DMXL1 DNAAF2 DNAH17 DNAI2 DNAI7 DNAJB1 DNAJB2 DNAJB5 DNAJB6 DNAJC1 DNAJC17 DNAJC7 DNAJC9 DNM1 DNM1L DNMT3A DNMT3B DOCK1 DOCK10 DOP1A DOP1B DPM2 DPY19L1 DPYSL3 DRAM1 DRC4 DRICH1 DSC1 DSG2 DTL DTWD1 DTX3 DTYMK DUSP14 DUT DVL1 DVL2 DYNC1H1 DYNLL1 DYNLRB1 DYNLT3 DYRK1A DYRK4 DYSF DZANK1 E2F8 EBLN2 EBNA1BP2 EBP ECM1 ECSIT EDEM1 EDN1 EEA1 EEF1A1 EEF1E1 EFCAB14 EFNB1 EFS EGLN3 EGR4 EHMT2 EIF1 EIF3E EIF4A1 EIF4A3 EIF4B EIF5 EIF6 ELAPOR1 ELAVL1 ELAVL2 ELF1 ELMO1 ELOC ELOVL5 ELOVL6 EMC3 EMC6 EML3 EMP2 EN1 ENDOG ENOPH1 ENPP2 ENTPD1 ENTREP1 ENTREP3 ENY2 EP300 EPHX2 EPRS1 EPS15L1 EPS8 EPS8L1 ERBB2 ERCC5 ERCC8 ERF ERG ERG28 ERGIC2 ERH ERLIN1 ERMP1 ERN1 ERP29 ESPL1 ESYT1 ETS1 ETV3 EVI5 EVL EXOC5 EXOSC8 EXOSC9 EXPH5 EXTL3 EYA2 EZH2 EZR F2RL1 F3 FAAP100 FABP5 FAH FAM110B FAM162A FAM174B FAM216A FANCG FANCI FARS2 FASN FASTK FASTKD3 FASTKD4 FASTKD5 FAT2 FAXDC2 FBL FBN2 FBXL14 FBXL18 FBXL4 FBXL7 FBXO2 FBXO28 FBXO38 FBXO42 FBXO46 FBXO5 FBXO7 FBXO9 FBXW4 FBXW7 FCGRT FCHO1 FEN1 FERMT2 FFAR3 FGF14 FHL2 FHOD1 FHOD3 FIBP FILIP1L FIRRM FKBP11 FKBP14 FKBP4 FKRP FLNB FMO1 FMOD FN3KRP FNBP4 FOLR1 FOLR3 FOXD2 FOXE1 FOXF2 FOXI1 FOXJ3 FOXM1 FOXO4 FRS3 FRZB FUBP1 FUS FUT9 FXR2 FXYD6 FZD1 FZD9 G3BP1 G6PD GAA GABARAPL2 GABBR1 GABPB1 GABRB1 GABRD GABRP GAGE1 GAK GALNT10 GANAB GAR1 GAS6 GCLM GDAP1L1 GDE1 GDF15 GEM GEMIN2 GEMIN6 GET3 GFAP GFUS GGA3 GGCX GGT5 GIMAP6 GINS1 GINS2 GIPC1 GJA4 GJA5 GLB1 GLB1L GLDC GLMN GLRX2 GMIP GMNN GNA11 GNAI2 GNAI3 GNAQ GNAS GNG13 GNG5 GNL3 GNPAT GNPDA1 GNRH1 GOLGA3 GOLGA7 GOLPH3 GON4L GOSR2 GPALPP1 GPATCH2L GPATCH3 GPATCH8 GPC1 GPN1 GPNMB GPR107 GPR135 GPR137B GPR143 GPR157 GPR85 GPRIN2 GPSM2 GRAMD2B GRAMD4 GRB2 GRB7 GRIN2C GRK3 GRM3 GRWD1 GSDMB GSE1 GSPT1 GSS GSTA4 GSTO1 GTF2E2 GTPBP2 GTSE1 GUF1 GUK1 GZMH GZMK H1-0 H1-2 H2BC12 H2BC21 HABP4 HACD2 HACD3 HADH HAT1 HAX1 HCFC1 HCN2 HDAC2 HDAC6 HDAC9 HDDC2 HDGFL3 HEBP2 HECTD3 HECTD4 HEMK2 HERC5 HES2 HGSNAT HHEX HIC2 HIGD2A HIKESHI HILPDA HINT1 HIPK3 HK1 HK3 HLA-A HLA-B HLA-DQB2 HLTF HMG20B HMGA2 HMGB3 HMGCL HMGN2 HMGN3 HMGXB4 HMMR HNRNPA0 HNRNPD HNRNPDL HNRNPM HNRNPR HOMER1 HOMER3 HOXA3 HOXA4 HOXB3 HOXB5 HOXC11 HPCAL1 HPD HPN HRAS HROB HSD11B2 HSD17B10 HSD17B12 HSD17B2 HSD17B3 HSF2 HSP90AA1 HSP90B1 HSPA14 HSPA1A HSPA4 HSPA6 HSPA8 HSPB1 HSPB3 HSPB8 HSPD1 HSPE1 HTN3 HTR1E HYOU1 IARS1 IBTK ICAM5 ICMT ICOSLG IDE IDI1 IDS IDUA IER5 IFNAR1 IFRD2 IFT122 IFT140 IFT20 IFT27 IGBP1 IGFBP2 IGSF3 IGSF9B IKBKB IKZF2 IKZF3 IL10 IL10RB IL17RB IL20RA IL23A IL2RB IL33R IL6ST ILK ILRUN IMPA2 INA INCENP ING1 ING2 ING3 ING4 INPP1 INPP5A INPPL1 INTS1 INTS5 IPO13 IPO7 IPPK IRF1 IRF2 IRF6 IRF9 ISG20L2 ISOC2 ITGA4 ITGA9 ITGAE ITGAX ITGB1 ITGB1BP1 ITGB2 ITGB6 ITM2B ITPA ITPK1 ITPKC ITSN2 IVNS1ABP JADE1 JADE3 JARID2 JMJD6 JPT1 KANK2 KANSL2 KARS1 KCNAB1 KCNAB3 KCNC4 KCND2 KCNH6 KCNIP2 KCNJ4 KCNJ9 KCNK3 KCNMB3 KCNN3 KCNN4 KCNV1 KCTD12 KCTD17 KCTD5 KCTD9 KDELR3 KDM3A KDM4B KDM5C KDR KIAA0319 KIF11 KIF13B KIF18B KIF1A KIF20A KIF23 KIF2A KIF2C KIF4A KIF5A KIFBP KIFC3 KIRREL1 KLC1 KLF13 KLF8 KLHDC3 KLHL18 KLHL3 KLHL4 KLK7 KLRF1 KLRG1 KMT2B KMT5A KNL1 KNTC1 KPNA2 KPNA3 KPNA5 KRAS KRI1 KRT10 KRT18 KRT32 KRT8 KRT9 KTN1 L1CAM L3MBTL1 LACTB2 LAIR1 LAMA2 LAMA4 LAMB4 LAMP1 LAMP2 LAP3 LARP1 LARS2 LASP1 LAX1 LBH LBR LCAT LCOR LCP2 LDB2 LDHB LEP LEPROTL1 LFNG LGALS1 LGALS4 LGALS9 LHCGR LILRB4 LILRB5 LIMA1 LIMD1 LIMS2 LIN37 LMAN2 LMF2 LMNB1 LMNB2 LMO3 LMTK2 LPAR3 LPAR6 LPGAT1 LPXN LRIG2 LRP1 LRP12 LRRC1 LRRC2 LRRC40 LRRC47 LRRC59 LRRK1 LSM3 LSM4 LSM5 LTA4H LTBP3 LUC7L3 LY6H LYPLA1 LYVE1 LZTFL1 MAB21L4 MACF1 MACIR MACO1 MACROD1 MAD2L1 MADCAM1 MAGED1 MAGEL2 MAGI2 MAK MAK16 MALL MAN2A2 MAN2B1 MAP2 MAP3K3 MAP3K8 MAP3K9 MARCKSL1 MARK2 MARK3 MAST1 MBD4 MBNL1 MBNL3 MBTPS1 MC4R MCC MCM2 MCM3 MCM4 MCM6 MCOLN3 MCRS1 MCTS1 MCUR1 MDH1 MDH2 MDN1 ME1 MEA1 MED1 MED12 MED18 MED22 MED24 MED4 MED7 MEIS2 MEPCE MEST METAP1 METAP2 METTL1 METTL17 MFAP2 MFAP5 MFF MGAT2 MGAT3 MGAT4B MGST2 MICALL1 MIF MILR1 MINAR1 MINDY3 MIS12 MISP MITF MKI67 MKKS MKRN1 MKRN2 MLEC MLF1 MLLT11 MLLT3 MLPH MLST8 MLX MME MMP16 MMP17 MMP19 MMP2 MMP27 MN1 MNAT1 MOBP MOCS1 MOG MOGS MOK MOXD1 MPG MPPE1 MPPED1 MPZ MPZL1 MRM3 MROH7 MRPL12 MRPL17 MRPL19 MRPL2 MRPL20 MRPL22 MRPL23 MRPL28 MRPL35 MRPL4 MRPL48 MRPS12 MRPS16 MRPS18A MRPS27 MRPS31 MRPS33 MRPS34 MRPS35 MRPS7 MS4A2 MSH2 MSH6 MSL2 MSR1 MSRB2 MSX1 MTCL1 MTERF3 MTG1 MTHFD1 MTHFSD MTIF2 MTRF1 MTUS2 MUTYH MXD1 MYBPH MYD88 MYH7B MYL4 MYL6B MYO1F MYO9B MYOF MZF1 N4BP1 N4BP3 NAA15 NAB1 NABP2 NAE1 NANS NAT10 NBR1 NCALD NCAPH2 NCBP2 NCF2 NCK2 NCOA4 NDUFA5 NDUFAF1 NDUFAF4 NDUFB3 NDUFB6 NDUFB7 NDUFC1 NDUFS6 NDUFS7 NDUFV1 NECAB2 NECAP2 NEK2 NEK3 NEK4 NEMF NEMP1 NENF NET1 NETO2 NEUROD6 NFATC4 NFKBIA NFKBIL1 NFYA NGLY1 NHLH1 NHP2 NINJ1 NINL NIP7 NIPBL NIPSNAP1 NIPSNAP2 NIT1 NIT2 NLE1 NLK NLRP3 NME4 NME5 NMI NMT1 NNAT NOL8 NOL9 NOP16 NOP56 NOSIP NOTCH1 NOX4 NPC2 NPDC1 NPEPL1 NPIPA1 NPL NPM3 NPRL3 NPTN NPTX2 NPY NQO2 NR2F6 NRIP1 NRIP2 NRL NRP1 NRXN3 NSG1 NSL1 NSMF NTAN1 NTM NTSR2 NUCKS1 NUDCD3 NUDT3 NUP107 NUP153 NUP37 NUP58 NUP88 NUPR1 NUSAP1 NVL NXF1 NXPH3 OAS1 OAT OCEL1 OGFOD2 OGG1 OIP5 OLA1 OLAH OLR1 OPN3 OPRL1 OR10H3 OR12D3 ORC2 ORC3 ORC6 OSBP2 OSBPL10 OSBPL11 OSBPL8 OSBPL9 OVOL1 OXA1L OXSR1 P2RX7 P2RY14 P4HA2 PABPC1 PACC1 PACRG PACS1 PACSIN2 PAFAH1B1 PAFAH1B3 PAK2 PAK3 PAK4 PAM16 PAN2 PAPSS2 PAQR4 PARP1 PARP11 PARP3 PARP4 PARPBP PARVA PAX3 PAXBP1 PBX1 PBXIP1 PCBP4 PCCB PCDH1 PCDH12 PCDH17 PCDH9 PCDHB11 PCDHB6 PCDHGC3 PCGF2 PCGF3 PCLAF PCLO PCM1 PCMT1 PCNA PCOLCE2 PCSK2 PCSK5 PCYOX1L PDCD11 PDE3A PDE4A PDE4D PDE6B PDE6D PDE7B PDE8A PDE9A PDGFA PDHX PDIA2 PDIA3 PDK2 PDPK1 PDPR PDSS1 PDYN PDZD7 PDZD8 PDZRN4 PEA15 PEBP1 PEF1 PEG10 PELP1 PERP PEX16 PEX19 PFAS PFDN1 PFDN2 PFDN6 PFKL PFKP PFN1 PGAM1 PGF PGGT1B PGM5 PGRMC1 PGRMC2 PHB1 PHC1 PHC2 PHF2 PHGDH PHKA1 PHLDA2 PHTF1 PIGB PIGO PIK3C2B PIK3CA PIK3R1 PIK3R4 PIK3R5 PINK1 PIP5K1C PITPNA PITRM1 PJA2 PKN1 PLA1A PLA2G2A PLA2G4A PLAA PLAG1 PLBD1 PLCH2 PLCL1 PLEKHA5 PLEKHG3 PLEKHM1 PLEKHO2 PLGRKT PLK1 PLK4 PLOD1 PLVAP PLXNA2 PLXNB2 PLXNB3 PMF1 PMP2 PMPCB PMS1 PMVK PNISR PNMA1 PNPLA4 PNPO PODXL2 POLA2 POLD2 POLDIP2 POLQ POLR1E POLR2A POLR2G POLR2L POLR3D POLR3K POLRMT POMGNT1 POMT1 POP7 POU3F3 POU6F1 PPA2 PPARA PPARD PPCS PPFIA4 PPIA PPIE PPIF PPIH PPIP5K2 PPM1E PPM1G PPM1H PPP1CA PPP1CC PPP1R14B PPP1R17 PPP1R1A PPP1R37 PPP1R3C PPP2CA PPP2CB PPP2R2A PPP2R3B PPP2R3C PPP2R5D PPP2R5E PPP3CB PPP4C PPP6C PPRC1 PPT1 PRAF2 PRCC PRDM1 PRDM13 PRDM2 PRDX1 PRDX3 PRDX4 PREB PRELID3B PRIM1 PRKAA1 PRKAA2 PRKACA PRKAG1 PRKAG2 PRKAR1B PRKAR2A PRKCH PRKCZ PRKD2 PRKG1 PRKN PRMT1 PRMT5 PROCR PRODH PRPF18 PRPF3 PRPF4 PRPF6 PRPS1 PRPS2 PRR16 PRR36 PRR5L PRR7 PRRC2B PRRG2 PRSS16 PRSS23 PRUNE2 PSD PSG2 PSIP1 PSKH1 PSMA4 PSMA5 PSMA7 PSMB1 PSMB3 PSMB6 PSMB7 PSMC3IP PSMC4 PSMD2 PSMD3 PSMD4 PSMD9 PSME1 PSME2 PSME3 PSMG1 PSMG2 PTBP1 PTCD2 PTDSS1 PTGES2 PTGES3 PTK2B PTMA PTPA PTPN1 PTPN12 PTPN7 PTPRF PTPRK PTPRO PTTG1 PTTG1IP PUF60 PUM3 PUS1 PUS3 PUS7 PVR PWP1 PWP2 PXDN PYGL PYGM QDPR QKI R3HCC1L R3HDM4 RAB11A RAB11FIP1 RAB11FIP5 RAB28 RAB33B RAB36 RAB3A RAB3GAP2 RAB5A RAB5IF RABAC1 RABGGTB RAC1 RACGAP1 RAD51AP1 RAD51B RAE1 RALGPS1 RALYL RAMP2 RAMP3 RAN RANBP10 RANBP17 RANBP6 RAPGEF3 RAPGEF4 RAPSN RASA2 RASGRP2 RASIP1 RASL10A RB1CC1 RBBP4 RBBP7 RBM10 RBM14 RBM23 RBM3 RBM39 RBM41 RBM42 RBM8A RBMS3 RBMX2 RCAN2 RCBTB2 RCL1 RCN1 RCOR1 RDH11 RDH14 RENBP RER1 REXO4 RFC3 RFC5 RFK RFNG RFPL2 RFX5 RGCC RGL2 RGP1 RGS14 RGS16 RHBDL1 RHOA RHOG RIC3 RIN2 RIOX2 RIPK2 RMDN3 RMND5B RNASE1 RNASEH2A RND1 RND3 RNF121 RNF141 RNF19A RNF24 RNF38 RNF40 RNF43 RNMT RO60 RORC RPA1 RPIA RPL13A RPL14 RPL18 RPL19 RPL22 RPL24 RPL26 RPL26L1 RPL27 RPL27A RPL29 RPL30 RPL31 RPL32 RPL34 RPL36AL RPL37A RPL38 RPL4 RPL6 RPL7A RPLP1 RPN1 RPN2 RPP30 RPP40 RPRM RPS12 RPS13 RPS14 RPS15A RPS16 RPS19 RPS23 RPS24 RPS27 RPS27A RPS29 RPS4X RPS4Y1 RPS5 RPS6KC1 RPS7 RPS8 RPS9 RPSA RRAS RRM1 RRP15 RSAD1 RSRC1 RSU1 RTCB RTF1 RTN3 RTRAF RUBCNL RUSC2 RUVBL1 RWDD1 RYBP RYR3 S100A13 S100A4 S100A5 S100B SACK1E SACS SAE1 SAMD14 SAP130 SAR1A SARAF SATB2 SAV1 SBF1 SBNO2 SBSPON SCAF11 SCAF8 SCAMP1 SCAMP3 SCAND1 SCAP SCARB1 SCCPDH SCG5 SCMH1 SCML2 SCN3A SCN3B SCP2 SCRN1 SCYL3 SDAD1 SDC1 SDHA SDHAF3 SDHB SDHC SDR39U1 SDS SEC11A SEC16A SEC24C SEC31A SEC61A1 SEC61G SEC62 SECISBP2L SELE SEMA4D SERINC3 SERPINB13 SERPINB6 SERPINB7 SERPING1 SERTAD3 SET SETD5 SETDB1 SF3A1 SF3B2 SFPQ SFRP1 SGCB SGMS1 SGPP1 SH2D1A SH3BGR SH3BGRL SH3BP5 SH3GL2 SHB SHCBP1 SHFL SHOC2 SIGLEC7 SIGMAR1 SIM1 SIN3B SINHCAF SIRT4 SKI SKIC2 SKP2 SLBP SLC11A2 SLC12A5 SLC14A2 SLC19A2 SLC1A3 SLC20A1 SLC22A5 SLC23A2 SLC25A10 SLC25A15 SLC25A3 SLC25A32 SLC25A36 SLC25A44 SLC25A46 SLC27A6 SLC29A3 SLC2A11 SLC2A3 SLC2A4RG SLC33A1 SLC35A1 SLC35B1 SLC35D2 SLC35F2 SLC38A12 SLC38A7 SLC4A3 SLC4A8 SLC5A1 SLC61A1 SLC6A9 SLC7A1 SLC7A11 SLC7A5 SLC7A6 SLC8A2 SLC9A2 SLC9A7 SLCO1A2 SLFN12 SLIRP SLIT3 SMAD2 SMAD7 SMARCA4 SMARCAL1 SMARCB1 SMARCD2 SMARCE1 SMC2 SMC4 SMC6 SMCO4 SMG8 SMS SMU1 SMUG1 SNAP29 SNCG SND1 SNF8 SNRNP25 SNRNP27 SNRNP40 SNRPA SNRPA1 SNRPB SNRPD1 SNRPD2 SNRPD3 SNRPF SNRPN SNUPN SNX13 SNX16 SNX17 SNX2 SNX24 SNX27 SNX6 SOCS2 SORBS3 SORD SORL1 SOS1 SOX13 SOX18 SOX4 SP1 SP3 SPAG5 SPAG7 SPARC SPARCL1 SPCS1 SPCS3 SPDL1 SPHK1 SPIDR SPINK5 SPOP SPR SPRYD7 SPTBN5 SPTSSA SQSTM1 SREBF1 SREBF2 SRM SRP72 SRPK1 SRPX SRRD SRRM1 SRRT SRSF1 SRSF3 SRSF6 SS18 SSNA1 SSR1 ST8SIA3 STAG1 STAMBP STARD5 STAT5B STEEP1 STK17A STK25 STK38L STK39 STMN1 STMN3 STOML2 STUB1 STX16 STX1A STX4 STXBP1 STXBP2 SUB1 SUGCT SUGP2 SULF1 SUMO1 SUPV3L1 SUV39H1 SUZ12 SYNE2 SYNGR2 SYNJ2BP SYPL1 SYT11 SYT17 SYT5 TACC1 TACC3 TAF1 TAF1C TAF5L TAF6 TAF6L TAGLN2 TANC2 TAPBP TAS2R16 TASL TATDN2 TBC1D1 TBC1D15 TBC1D16 TBC1D19 TBC1D5 TBCE TBP TCERG1 TCOF1 TCP1 TCP11L1 TCTN3 TDP1 TDRD7 TDRKH TECPR2 TEF TEFM TERF2 TERF2IP TES TEX10 TEX261 TFAM TFAP2A TFDP1 TFEC TFG TFIP11 TGFB3 TGFBI TGFBR1 TGIF2 TGM3 THADA THBS3 THRA THTPA TIAL1 TIMM17A TIMM17B TIMM8A TIMM8B TIMM9 TIMP4 TIPIN TK1 TKT TLCD3A TLK2 TLR1 TLR6 TM4SF1 TMBIM1 TMBIM6 TMCO1 TMED10 TMED2 TMEFF1 TMEM106B TMEM106C TMEM120B TMEM126B TMEM127 TMEM134 TMEM144 TMEM14A TMEM151B TMEM158 TMEM161A TMEM183A TMEM184C TMEM187 TMEM214 TMEM230 TMEM254 TMEM35A TMEM59 TMEM87A TMEM97 TMLHE TMOD2 TMPO TMX1 TNFRSF11A TNFRSF21 TNIK TNN TNNI3 TNNI3K TNNT3 TNS1 TNS2 TOGARAM1 TOLLIP TOMM34 TOP2A TOP2B TP53 TP53BP2 TP53I11 TP73 TPCN1 TPI1 TPM2 TPR TPST2 TPX2 TRA2A TRA2B TRAF2 TRAK2 TRAPPC11 TRAPPC3 TREM2 TREX2 TRHDE TRIAP1 TRIB1 TRIB2 TRIB3 TRIM13 TRIM15 TRIM24 TRIM28 TRIM44 TRIM66 TRIO TRIP11 TRIP12 TRIP13 TRIP4 TRMT112 TRMT61A TRMT61B TRMU TRO TROAP TRPC4 TRPM1 TSC22D2 TSGA10 TSKS TSKU TSNAX TSNAXIP1 TSPAN13 TSPAN14 TSPAN2 TSPAN3 TSPAN4 TSPO TSPYL1 TSR1 TTC19 TTC27 TTC4 TTK TTLL4 TUBA4A TUBB TUBB3 TUBB4B TUBGCP3 TULP3 TUSC3 TWF2 TWSG1 TXLNA TYMS UAP1 UBA2 UBA5 UBA52 UBAC1 UBE2A UBE2C UBE2D3 UBE2I UBE2M UBE2S UBE2Z UBE4A UBR7 UCN UFM1 UFSP2 UGDH ULK1 UNC119B UNC13A UNC13B UNC45A UNG UPF1 UPK1A UQCRB UQCRFS1 UQCRQ UROS USF2 USO1 USP1 USP15 USP27X USP7 UTP11 UTP3 UTP6 UTRN UXT VAPA VAPB VAT1 VCL VDAC1 VEGFA VEGFB VHL VOPP1 VPS35 VPS41 VPS4A VRK1 VTI1B VTN VWF WAPL WASF2 WASHC5 WBP4 WDHD1 WDR12 WDR3 WDR43 WDR6 WDR70 WDTC1 WEE1 WFDC2 WHRN WIPF1 WIPF2 WNT5B WRAP73 WRN WWC3 WWP1 WWP2 WWTR1 XCL1 XDH XPO1 XPO6 XPO7 XPOT XRCC5 XYLT1 YARS1 YARS2 YBX1 YBX3 YIF1A YIPF3 YME1L1 YOD1 YPEL5 YRDC YTHDF2 YTHDF3 YWHAE ZBTB3 ZBTB38 ZBTB44 ZBTB7A ZC3H13 ZC3H4 ZCCHC24 ZCCHC8 ZDHHC14 ZDHHC3 ZER1 ZFR ZFYVE21 ZKSCAN7 ZMYM5 ZNF112 ZNF154 ZNF165 ZNF174 ZNF219 ZNF234 ZNF235 ZNF239 ZNF248 ZNF253 ZNF263 ZNF264 ZNF281 ZNF282 ZNF302 ZNF304 ZNF318 ZNF32 ZNF334 ZNF337 ZNF34 ZNF343 ZNF354A ZNF384 ZNF395 ZNF415 ZNF423 ZNF428 ZNF432 ZNF444 ZNF468 ZNF473 ZNF484 ZNF500 ZNF512B ZNF518A ZNF552 ZNF609 ZNF629 ZNF667 ZNF672 ZNF711 ZNF750 ZNF76 ZNF79 ZNF804A ZNHIT3 ZSCAN32 ZSWIM8
